Paper: PMC13572190
Source: Rummagene, which extracts columns of genes from supplementary tables. Genes are given as human symbols even where the study used another organism, and not in the table's order.

Column: mmc1.xlsx-Table_S5-Unnamed_1
Genes (1507): AASS ABCA4 ABCC9 ABCD2 ABCG1 ABCG2 ACKR2 ACKR4 ACOD1 ACOX2 ACP5 ACSBG1 ACSBG2 ACSL4 ACSS2 ACTB ACTC1 ACTN2 ADAM33 ADAMTS12 ADAMTS15 ADAMTS18 ADAMTS20 ADAMTS4 ADAMTSL1 ADAMTSL2 ADAP2 ADCY3 ADCY6 ADCYAP1 ADGRA2 ADGRD2 ADGRF5 ADGRG5 ADH6 ADIPOQ ADORA2A ADORA2B ADORA3 ADRA1D ADRA2A ADRB2 AGBL1 AGMO AHCY AHRR AIF1L AK5 AKAP6 AKR1D1 AKT3 ALDH1A1 ALDH1L2 ALOX5 ALOX5AP ALPK2 ALX1 AMH AMIGO3 AMPD3 ANGPT1 ANGPT4 ANGPTL4 ANKLE1 ANKRD13B ANKRD2 ANKRD33B ANKS1B ANO2 ANPEP ANXA13 ANXA6 AP3B2 APBA2 APBB1IP APLNR APOA1 AQP12A ARAP3 ARHGAP15 ARHGAP24 ARHGAP25 ARHGAP26 ARHGAP30 ARHGAP40 ARHGAP45 ARHGAP8 ARHGDIB ARHGEF17 ARHGEF28 ARHGEF33 ARHGEF38 ARHGEF6 ARID3A ARID5A ARPC1B ARR3 ARSH ARSI ART1 ASAP3 ASB12 ASB2 ASB9 ASCL2 ASPA ATP11C ATP1B4 ATP2A3 ATP6V0D2 ATP8A1 ATP9A AVPR1B B2M B3GAT1 B3GNT4 BACE2 BAG2 BAIAP2L2 BAMBI BANK1 BATF BATF3 BCAS1 BCAT1 BCHE BCL2A1 BCL2L14 BEND3 BEND6 BEST1 BEST4 BHLHE41 BIN2 BIRC3 BLK BMF BMP15 BNC1 BPNT1 BRSK1 BSPRY BST1 BTBD17 BTBD8 BTK BTN1A1 C15orf62 C1QB C1QC C1QTNF12 C3 C3AR1 CA4 CA6 CABLES2 CACFD1 CACNA1C CACNA1H CACNA2D3 CADM1 CALCA CALCR CALCRL CALHM6 CALN1 CAMK1G CAMK2N1 CAP1 CAPN14 CAPN2 CAPN3 CAPN6 CAPN8 CAPRIN2 CAPSL CARD11 CARMIL2 CASQ2 CASS4 CBL CBLB CBX2 CCDC122 CCDC125 CCDC28B CCDC88A CCDC88C CCK CCL19 CCL4 CCN1 CCNJL CCR2 CCR5 CCR6 CCR7 CCR8 CD14 CD180 CD1B CD24 CD247 CD248 CD28 CD300LG CD38 CD3D CD3E CD40 CD40LG CD48 CD5 CD7 CD72 CD74 CD79B CD83 CD86 CD8A CDCP2 CDH10 CDH18 CDH4 CDH5 CDH7 CDK2AP1 CDK3 CEP85L CERS6 CFAP44 CFAP77 CGN CHAC1 CHCHD10 CHIA CHL1 CHMP4C CHRDL1 CHRM3 CHRNA2 CHRNA6 CHRNB4 CHST11 CHST9 CITED2 CKMT1B CLCN1 CLCN4 CLCN5 CLDN19 CLDN23 CLIC2 CLMN CLRN3 CLSPN CLSTN2 CMKLR1 CMPK2 CMTM7 CNDP1 CNGA2 CNKSR2 CNTFR CNTN1 COL14A1 COL28A1 COL2A1 COL4A1 COL4A2 COL6A3 COMT CORO1C CORO7 COTL1 COXFA4L3 CPE CPZ CRACDL CREB3 CRHBP CRISPLD2 CRLF2 CRTAM CRYAB CSF1 CSF1R CSF2RA CSF3R CSGALNACT1 CSPG5 CSRP2 CSRP3 CSTPP1 CTAGE1 CTH CTLA4 CTNNA2 CTNNA3 CTNNBIP1 CTSH CTSS CTXN3 CUBN CX3CL1 CX3CR1 CXCL13 CXCL14 CXCL8 CXCR1 CXCR4 CXCR5 CYBB CYP1A1 CYP1B1 CYP2W1 CYP3A5 CYP4V2 CYRIA CYSLTR1 CYSLTR2 CYTH1 CYTH4 CYTIP CYTL1 DAB2 DACH1 DAPK1 DAPK2 DAPL1 DAPP1 DAZAP2 DCLK1 DCLK3 DCXR DDX60 DEF6 DEFB4A DEPDC7 DEPTOR DGKH DGKI DGKZ DGLUCY DHDH DHTKD1 DHX58 DIPK2B DIXDC1 DLK2 DLL4 DLX5 DLX6 DNAH5 DNAI3 DNAJA4 DNASE1L2 DNASE1L3 DNASE2B DOCK10 DOCK11 DOCK2 DOCK4 DOCK8 DOK2 DOK3 DOK5 DPEP2 DPP4 DPYS DRAM1 DRD5 DRP2 DTX1 DTX3L DUSP26 DYNC1I1 DYNLL2 EBF1 EBF3 EDAR EDARADD EDIL3 EDN2 EDN3 EEF1D EFHD2 EFR3B EGF EGFL6 EGFL7 EHD2 EHD3 EHHADH ELAVL4 ELK3 ELMO1 ELOVL3 ELOVL6 ELOVL7 EMB EMILIN2 ENG ENO2 ENO4 ENTPD1 ENTPD8 EPAS1 EPCAM EPHA7 EPHA8 EPS8L3 EPX ERG ESPL1 ESYT1 ESYT3 ETNK2 ETS1 ETV6 ETV7 EVI2A EXOC3L4 F11 FAABTP FABP3 FABP9 FADS6 FAM107B FAM110C FAM124B FAM135B FAM149A FAM167A FAM169A FAM237A FAM81A FAP FARP1 FASLG FAT2 FBXW7 FCHO1 FES FGB FGD5 FGF12 FGF14 FGFBP2 FGFR2 FGFR3 FGG FGR FHL1 FHL3 FHOD1 FKBP6 FLI1 FLT3 FLT4 FMN1 FMNL1 FMO3 FN1 FNBP1 FOLH1 FOS FOXG1 FOXI1 FOXL2 FRMD3 FRMD5 FSHR FSTL5 FTH1 FUT7 FYB1 FZD10 GAB3 GABBR2 GABRA2 GABRA3 GABRA5 GABRB2 GABRE GABRG1 GABRG2 GABRQ GADD45B GALNT12 GALNT15 GALNT6 GALNTL6 GAP43 GATA2 GATA3 GBA2 GCH1 GCNT4 GCSH GDA GDF9 GEM GFI1 GGT5 GHR GIMAP1-GIMAP5 GINM1 GINS2 GJA9 GJC3 GLDN GLIPR2 GLOD5 GMFB GNAI2 GNAZ GNB3 GNB5 GNG10 GNG4 GNLY GNS GOLM1 GOLPH3L GPC3 GPER1 GPLD1 GPM6B GPNMB GPR141 GPR143 GPR149 GPR153 GPR171 GPR174 GPR18 GPR183 GPR20 GPR21 GPR34 GPR55 GPR68 GPR82 GPR85 GPT2 GPX7 GRAP2 GRAPL GRB10 GRIA2 GRIA3 GRIA4 GRIK1 GRIK3 GRIN1 GRIN2A GRIN3A GRK2 GRK5 GRTP1 GSAP GSDMA GSTA2 GTSF1 GUCY1A2 GUCY2C GYG2 HAAO HAGHL HAL HAND2 HAPLN3 HAS3 HAVCR1 HCLS1 HDC HEBP1 HECW2 HELZ2 HEMK2 HENMT1 HES4 HHEX HHIP HHLA2 HIP1 HIVEP3 HKDC1 HLX HMOX1 HOMER2 HOPX HOXB1 HOXC12 HOXC13 HOXC9 HOXD10 HOXD11 HOXD12 HPDL HPGD HRH2 HS3ST6 HSBP1L1 HSP90AA1 HSPB8 HSPB9 HSPG2 HTR1A HTR2A HTR2B HTRA3 HYKK ICA1 ICOS ICOSLG ID3 IFI30 IFI6 IFIH1 IFIT5 IFNAR1 IFNAR2 IFNG IGDCC3 IGDCC4 IGF2BP1 IGSF1 IGSF11 IGSF21 IGSF6 IKZF1 IKZF2 IKZF3 IL10RA IL12B IL12RB2 IL13RA1 IL16 IL17REL IL18R1 IL18RAP IL1R2 IL21 IL21R IL22RA2 IL2RA IL2RB IL2RG IL31RA IL33R IL4I1 IL6R IL7R IL9 ILDR2 IMPG1 IMPG2 INPP5D INPPL1 INSRR IQCH IRAG1 IRAG2 IRF1 IRF4 IRF5 IRF7 IRF8 IRX4 ISL2 ISOC1 ITGA2 ITGA6 ITGA7 ITGA8 ITGB2 ITGB7 ITGB8 ITM2C ITPR1 ITPRID1 ITPRIPL2 IYD JAG2 JAK2 JAK3 JAKMIP1 JPH3 KATNAL2 KCNA3 KCNAB2 KCNB1 KCNB2 KCNC2 KCNE3 KCNG2 KCNG4 KCNH2 KCNH4 KCNJ5 KCNJ8 KCNK10 KCNK12 KCNK3 KCNMB4 KCNQ3 KCNV1 KCTD14 KCTD16 KCTD4 KCTD7 KDR KIAA1755 KIF21B KIF25 KIF26B KIF5A KIF5C KIT KLF5 KLF7 KLF9 KLHDC8A KLHDC8B KLHL31 KLHL6 KREMEN1 KRT14 KRT17 KRT23 KRT5 KRT80 KYNU LAG3 LAMB2 LAMB3 LAMP3 LAMP5 LAPTM4B LAPTM5 LARGE2 LAT2 LCAT LCK LCP1 LCP2 LDLRAD4 LECT2 LGI3 LGMN LGR4 LGR6 LHCGR LHX6 LIMD1 LIMD2 LIMK1 LIPA LIPH LITAF LIX1 LMCD1 LMF2 LMOD1 LMOD2 LOXL3 LPAR2 LPAR3 LPXN LRGUK LRP1 LRP2BP LRP3 LRP4 LRRC1 LRRC18 LRRK1 LRRN1 LRRTM3 LVRN LY96 LYG2 LYN LYPD6B LZTS3 M1AP MACC1 MAFA MAL2 MALRD1 MAML2 MAN1A1 MAN1C1 MANBA MANEAL MANSC4 MAP1A MAP2 MAP3K12 MAP3K6 MAP6 MAP7 MAP7D2 MARCHF3 MARCO MAST3 MAT1A MATN1 MATN2 MB MBP MCF2L MCM3 MCOLN2 MCOLN3 MECOM MECR MEF2C MEI4 MEP1B MERTK MFAP3L MFNG MFSD12 MGAT3 MGAT4A MGAT4C MGAT4D MGAT5B MICALL2 MILR1 MLC1 MLKL MLNR MLXIP MME MMEL1 MMP1 MMP10 MMP13 MOB3C MORN2 MOV10L1 MPP1 MPP7 MPZ MPZL3 MSLN MSTN MSX2 MT3 MT4 MTCL2 MTNR1B MTSS1 MX1 MYBPC1 MYL1 MYL10 MYL3 MYL9 MYLK MYO18B MYO1F MYO1G MYO7B MYOCD MYOT MYOZ1 NAAA NAALAD2 NCF4 NCKAP1L NDE1 NDNF NDST4 NDUFAF8 NECAB1 NECAP2 NECTIN3 NEDD9 NEFM NEIL3 NETO1 NETO2 NEU2 NEURL1 NEURL1B NEXMIF NFE2 NFKBIE NHLH1 NHSL2 NICOL1 NKAIN2 NKAIN3 NKIRAS1 NKX3-2 NLRC3 NLRC5 NMI NMNAT2 NMNAT3 NMRAL1 NMRK2 NOS3 NOVA1 NOX5 NPAS2 NPSR1 NQO2 NR4A1 NR5A2 NRK NRN1 NRP1 NRP2 NRROS NRXN1 NSUN7 NT5C3A NUAK1 NUDT5 NUP210 OASL OCA2 ODF2L OGN OMG OPN3 OPRL1 OPRM1 OR51E2 OR5AS1 ORAI3 OSCP1 OTUD7A OTULINL OXSM OXTR P2RX5 P2RX7 P2RY13 P2RY6 P2RY8 PABPC1L PACRG PAG1 PAK2 PALD1 PALM2AKAP2 PAPOLG PAPPA2 PAQR7 PARD6B PARD6G PARP12 PARVG PATL2 PAX5 PBXIP1 PCDH10 PCDH15 PCDH19 PCNX2 PCYT1B PDE10A PDE1A PDE3A PDE3B PDE6B PDE7B PDE8A PDGFC PDGFD PDGFRB PECAM1 PELO PFKFB3 PGM2L1 PHETA1 PHYHIPL PI15 PIK3AP1 PIK3CD PIK3R5 PIK3R6 PITX2 PKD2L1 PKIA PKIB PKIG PKP2 PLA2R1 PLAC8 PLAC8L1 PLCB2 PLCG1 PLCG2 PLCL2 PLCXD1 PLD4 PLEK PLEKHA7 PLEKHA8 PLEKHG1 PLEKHH1 PLEKHO1 PLP1 PLPP7 PLSCR1 PLXNB3 PLXND1 PNPLA2 PNPLA3 PNPLA4 PODXL POPDC2 POU2AF1 POU2F3 PP2D1 PPM1H PPM1J PPP1R14C PPP1R1C PPP1R3B PPP1R3C PPP1R9A PRCP PRDM8 PRELID3A PREX1 PRKAR2B PRKCB PRKG2 PROCR PRR5L PRRX1 PSAP PSAT1 PSCA PSMG1 PSPH PSTPIP1 PTAFR PTGDR PTGES PTGFR PTH2R PTK2 PTK2B PTPN22 PTPN3 PTPN6 PTPN7 PTPRB PTPRC PTPRE PTPRJ PTPRM PTPRZ1 PVALB PYCR1 PYGL QPCT RAB11FIP1 RAB11FIP5 RAB37 RAB3C RAB3IL1 RAC2 RAG2 RAI2 RALGPS1 RALYL RAPSN RARB RARRES1 RASA4B RASAL1 RASD2 RASGRP1 RASGRP3 RASL11A RASSF10 RASSF2 RASSF5 RASSF8 RBL1 RBP4 RBPMS2 RCSD1 RD3 RD3L REG4 RETREG1 RFFL RFTN1 RGS1 RGS13 RGS14 RGS16 RGS18 RGS19 RGS20 RGS3 RGS4 RGS7 RGS8 RHO RHOBTB3 RHOC RHOF RHOG RHOH RIDA RIMBP2 RIMS2 RIN3 RIPPLY3 RLN3 RMI2 RNASE6 RNASET2 RNF128 RNF144A RNF19B RNF213 RNF32 RORA RP2 RPL22 RPL26L1 RPL29 RPL30 RPL31 RPL34 RPL5 RPLP0 RPS12 RPS14 RPS15A RPS17 RPS21 RPS24 RPS6 RPS6KA2 RPS6KA3 RRAD RSAD2 RSPH3 RSRP1 RTKN RTN1 RTN4R RTTN RUBCN RUNDC3A RUNX1 RXFP1 RYR3 S100A12 S100B S1PR4 SACS SALL4 SAMD7 SAMHD1 SAMSN1 SASH3 SATB2 SBNO2 SCARB1 SCARB2 SCEL SCG3 SCN2B SCN3A SCN5A SCN9A SCNN1B SCUBE2 SCUBE3 SEC14L1 SEMA3F SEMA6B SEMA6C SEPTIN12 SEPTIN2 SEPTIN3 SERPINB1 SERTM1 SFRP4 SGK1 SGPP2 SGSM1 SH2B3 SH2D1B SH3BP2 SH3TC1 SH3YL1 SHANK2 SHC3 SHROOM4 SIGIRR SIPA1 SKAP1 SLA SLAMF1 SLBP SLC12A5 SLC13A1 SLC13A2 SLC13A4 SLC15A1 SLC16A10 SLC16A6 SLC1A6 SLC22A16 SLC24A2 SLC24A3 SLC24A4 SLC26A1 SLC26A11 SLC26A3 SLC26A4 SLC26A8 SLC27A6 SLC29A1 SLC2A6 SLC30A8 SLC37A4 SLC43A2 SLC43A3 SLC44A5 SLC45A2 SLC45A4 SLC46A3 SLC47A1 SLC51A SLC6A2 SLC6A4 SLC6A6 SLC7A10 SLC7A9 SLC8A1 SLC8A3 SLC9A5 SLC9A7 SLCO1C1 SLCO2B1 SLCO4A1 SLCO4C1 SLITRK1 SMIM18 SMOC1 SMPX SNAP91 SNCA SNCB SNX10 SNX18 SNX20 SOAT1 SOCS2 SORBS2 SOS1 SOST SOSTDC1 SOX13 SOX17 SOX18 SOX5 SOX6 SP6 SP8 SPI1 SPIC SPNS2 SPNS3 SPO11 SPOCK1 SPOCK3 SPRY4 SRI SRL ST18 ST3GAL5 ST6GAL1 ST8SIA1 ST8SIA6 STAB1 STAC STAP1 STARD8 STAT1 STAT2 STAT3 STAT4 STC1 STC2 STEAP3 STEAP4 STIM2 STK10 STK17A STK31 SUSD1 SUSD3 SYBU SYK SYNDIG1 SYNE1 SYNGR3 SYNPO2 SYP SYPL1 SYT10 SYT14 SYT2 SYT6 SYT7 SYTL3 TACC1 TAFA2 TAFA3 TAGAP TAGLN3 TAP1 TAPBPL TARP TASL TBC1D4 TBC1D9 TBX15 TBX19 TBX2 TBX20 TBX21 TBX6 TBXA2R TBXAS1 TBXT TCEA3 TCF24 TCIRG1 TDRD12 TDRD5 TDRP TECRL TECTA TEK TEKT5 TEN1 TENT5C TES TESC TEX12 TEX30 TF TFAP2B TFAP2C TFAP2E TFCP2L1 TFEC TFPI TGFB1 TGFBI TGFBR2 TGM2 TGM4 TGM6 THEM4 THEMIS THEMIS2 TIMD4 TIMELESS TINAGL1 TLN1 TLR3 TLR4 TLR7 TM6SF1 TMEFF2 TMEM106C TMEM125 TMEM132B TMEM132E TMEM140 TMEM14A TMEM170B TMEM171 TMEM204 TMEM233 TMEM254 TMEM278 TMEM62 TMEM71 TMEM72 TMPPE TMPRSS13 TMPRSS3 TMTC2 TNFAIP2 TNFAIP3 TNFRSF13C TNFRSF18 TNFRSF1B TNFRSF25 TNFRSF4 TNFRSF6B TNFRSF8 TNFSF11 TNFSF13B TNFSF8 TNIP2 TNIP3 TNNC2 TNNI1 TNNI2 TOM1L1 TOR4A TOX TOX2 TPBG TRAF3IP3 TRAF5 TRAPPC3L TRAT1 TREM2 TRH TRIB1 TRIM25 TRIM36 TRIM45 TRIM63 TRMT9B TRPC6 TRPC7 TRPM2 TRPM3 TSHR TSNARE1 TSPAN18 TSPAN5 TTC39A TTLL7 TTYH3 TUBB3 TUBB6 TWSG1 TXNDC16 TXNRD1 UAP1L1 UBASH3A UBASH3B UBE2C UBTD1 UCHL1 UNC13D UNC5A UPB1 UPP1 UQCR11 UROC1 USP18 USP35 VEGFA VGLL1 VGLL2 VIPR1 VIT VSNL1 VTN VWA2 VWF WIF1 WIPF1 WNT11 WNT16 WNT3A WNT5A WNT7B WNT8B XCL1 XCR1 XDH XKR4 XYLT1 ZBTB46 ZC3H12A ZC3H12D ZEB2 ZNF366 ZNF385B ZNF488 ZNF608 ZNF750 ZNF800 ZNF831 ZNFX1 ZP1 ZPBP ZPLD1 ZYX

Column: mmc1.xlsx-Table_S6-Unnamed_1
Genes (224): ACOD1 ACSBG1 ADRA2A ADTRP AGMO AKR1E2 ALDH18A1 ANGPT4 ANGPTL5 AREG ARHGAP30 ARHGDIB ARHGEF26 ARHGEF38 ARID5A ARRDC2 ARRDC3 ASPHD2 ASS1 ASTN1 BDKRB2 BNIP3 C3 C8orf88 CA10 CA2 CA9 CACNA1S CCDC167 CCL4 CCN5 CCNE2 CD14 CD200R1L CD28 CD8A CDKN1A CEBPD CFAP100 CFAP90 CGN CHAC1 CHGA CHRM4 CHRNA6 CHSY3 CILP CILP2 CLDN1 CLGN CLIC3 CNGA2 CPA6 CPAP CPNE7 CRLF1 CSF3R CTAGE1 CX3CL1 DHRS3 DIPK1A DNAAF11 DOCK3 DUSP15 DUSP26 EFHD1 ENC1 EREG FAH FKBP14 FKBP7 FOLH1 FRMD3 FUT7 GABRA5 GADD45G GCH1 GCNT1 GFI1 GJA3 GJA4 GLT8D1 GLUL GNAZ GNB3 GPX7 GREB1L HHLA2 HMOX1 HMX1 HOXA13 HPGD IFT88 IGF1R IGF2BP1 IGFBP2 IL4I1 IP6K2 ITPRID1 IYD LDLRAD1 LHCGR LHX8 LINGO1 LMOD1 LTB4R LVRN MAOA MAP3K8 MAP6 MAP7D2 MAPK8IP2 MCF2 MCTP1 MDGA2 MDH1B MEP1B MGP MMP1 MRPL42 MSC MSMO1 MST1R MYCBPAP MYOM2 NCMAP NECAB1 NETO2 NEXN NGF NIPAL4 NOG NPTX1 NPTX2 NR5A2 NRCAM NRN1 NRXN1 NXNL1 OR51E2 OSBPL10 OSTN OTOS P2RY13 P4HA2 PANX2 PAPSS1 PCBD1 PDK2 PDXK PLCD1 PLCG1 PLOD2 PPDPF PPM1M PRMT8 PROK2 PTHLH RAB9A RALY RASSF6 RFX4 RHO RLIG1 RNF213 RPP25 RSPO2 RSPO4 S100A12 S100B SAMD7 SCEL SERPINB5 SESN1 SHISA2 SLC12A5 SLC16A3 SLC16A6 SLC16A7 SLC26A1 SLC26A5 SLC2A6 SLC5A11 SLC7A4 SLC7A9 SLCO2A1 SNCG SNPH SNTG1 SPEF2 SPIDR SPOCK3 ST8SIA6 STAT5A STC1 STEAP3 STOM TBC1D4 TEKT1 TGFBI TGM4 THBS4 TMCO4 TMEFF2 TMEM163 TMEM37 TMEM45A TMEM63C TOM1L1 TPH1 TRPC7 TSPAN2 TSPAN8 TULP1 TXNIP UGT8 UROC1 UTP4 VIPR1 WDR17 WDR72 XDH ZAR1L ZIC2

Column: mmc1.xlsx-Table_S7-Unnamed_1
Genes (273): ABHD4 ACOD1 ACSBG1 ACSL4 ADAM19 ADAM22 ADAMTS17 ADAMTSL1 ADCY2 ADH1C AEBP1 AGMO ALDH1A1 ANGPT2 ANO2 ANTXR1 ANXA13 APLNR APOD AQP3 ASAP3 ASPN ATP6V0A4 ATP6V1B2 B3GALT2 BARX2 BATF3 BCL2L15 BDKRB2 BNIP3 C1QTNF2 C1QTNF4 C3 C8G CA6 CALHM5 CAPS2 CCDC3 CCN3 CCN4 CD180 CDC34 CDC42EP4 CDH17 CDH20 CDH7 CEBPB CERCAM CHAC1 CHRDL1 CHRNA6 CHRND CIDEA CLSTN2 CLSTN3 CNMD COL14A1 COL2A1 COMTD1 CPAMD8 CPAP CPE CPZ CRB1 CRMP1 CSF3R CTSH CUBN CYBB DACT2 DCSTAMP DDX24 DNAAF19 DNAAF4 DPYSL3 E2F7 EFCAB14 EGR3 ELN EMB EPHA1 ETF1 F10 F2RL3 FAXDC2 FBLN7 FBN1 FBN2 FBXO30 FBXO32 FGFR2 FITM2 FOLH1 FREM2 FSCN1 FSTL3 FSTL5 GABRA1 GADD45B GADD45G GALNT9 GAP43 GLRX GLUL GNB3 GP9 GPA33 GRB14 GRM4 GSG1L HAPLN3 HES4 HHIP HHLA2 HMOX1 HPD IGFBP2 INSRR IRF9 ISLR ISLR2 ITGA11 KCND2 KCNH2 KCNK2 KCTD20 KERA KIT KYNU LHX8 LRATD1 LRRC15 LYPD1 MAF MASTL MEX3A MFAP5 MGAT5B MGST3 MMP13 MMP16 MMP27 MMP9 MOSPD1 MOV10L1 MPZ MST1 MST1R MT3 MT4 MTFR1L MTTP MUC6 MYH7 MYMK MYO1A NAT10 NEK3 NLE1 NOCT NPAS2 NPM3 NPTXR NRGN NUP50 OLFM3 OLFML2B ONECUT3 OSER1 OTOS P4HA3 PCDH12 PCOLCE PCYT1B PEX7 PHYHIPL PI15 PIM3 PISD PLEKHH1 PLK2 PLP1 PLXDC1 PNPLA4 PPM1M PPP1R3C PRDM8 PRELP PSMD1 PSMD14 PTCHD4 PTPRN PTPRU PVALB RANBP9 RBP4 RETREG1 RHBG ROBO2 RPIA RRAD RTN4R S100A12 S100B SERPINH1 SFRP2 SGMS1 SH3TC1 SHISA2 SHISAL1 SLC16A6 SLC16A7 SLC1A6 SLC25A29 SLC25A33 SLC2A5 SLC46A3 SLC47A2 SLC6A4 SNAP47 SNX10 SNX16 SOCS2 SORCS2 SORCS3 SPARC SPOCK3 SPP1 SPRY4 SSTR5 ST6GALNAC1 ST6GALNAC3 ST6GALNAC5 STEAP4 STK38L STMN3 SULF1 SYT6 SYT9 TACR1 TBXAS1 TCF24 TDRD12 TF TGFB2 TGM4 TMC1 TMEM82 TNFRSF11B TNFRSF6B TNMD TRABD2A TRIM63 TRPA1 TRPC3 TSPAN8 TTC8 TTPA TWF2 TWIST2 UCHL1 UNC79 UNC80 VCP VIL1 WNT11 WNT2 WNT8A XDH XIRP1 ZC2HC1B ZFAND5 ZRANB1
